Gene lists read by software from the paper's tables and supplementary files (Rummagene). Names were converted to human gene symbols, whatever the organism studied; row order is not kept.

Genes (7): COLEC12, DLGAP1, SMCHD1, TGIF1, THOC1, TYMS, USP14
Column: JCMM-27-496-s001.xlsx-Sheet1-High_pLI_genes
Caption: in the DECIPHER with the size ranging from 23.42 kb to 1.82 Mb (Table **S2**)  Table S2  Click here for additional data file

Paper: PMC9930415
